Paper: PMC6461708 (part 2 of 2)
Source: Rummagene, which extracts columns of genes from supplementary tables. Genes are given as human symbols even where the study used another organism, and not in the table's order.

Column: 41467_2019_9553_MOESM7_ESM.xlsx-Database_list-Unnamed_17
Caption: steady state and in response to DHPG treatment. b Pie charts of the top **5**  Supplementary Data 5
Genes (35): ADGRG2, AFF2, AMER1, ANOS1, APEX2, BCAP31, CCDC22, CT47B1, FAM3A, FGF13, FUNDC2, GABRE, HUWE1, IGSF1, KIAA1210, KLHL13, MAGEA4, MAGEE1, MXRA5, NHS, PHF8, PHKA2, PLXNA3, PLXNB3, PPP1R3F, RBM3, RENBP, SAT1, SLC6A8, SYN1, TENM1, TMLHE, TRO, TSPYL2, TXLNG

Column: 41467_2019_9553_MOESM7_ESM.xlsx-Database_list-Unnamed_18
Caption: steady state and in response to DHPG treatment. b Pie charts of the top **5**  Supplementary Data 5
Genes (170): ABCA12, ABCA13, ABCC12, ADA2, ADAM22, AHNAK2, ALOX12B, ANKS1A, ANTXR1, AOC3, APH1A, APLNR, APOC3, ARNT2, ASB1, AXDND1, BRCA2, C10orf90, C3, CACHD1, CACNA1E, CADPS, CCAR2, CCDC18, CCDC90B, CCNJ, CD247, CDCA7L, CDX2, CFAP251, CHD1, CHD2, CIAO1, CLTC, COL15A1, CST9, CYP20A1, CYTH4, DAB2, DAG1, DCAF4, DENND5A, DENR, DNAH7, DPP3, DUSP15, DUSP3, ELK1, ELL, EWSR1, FAT1, FBLN7, FBXL5, FGF22, FN1, FNIP1, GAK, GLDC, GNRHR, GPRIN3, GPX8, INMT, INTU, IQCE, ITGA5, ITGB2, JMJD1C, KANSL2, KCNMA1, KCNS1, KIAA1549, KIRREL3, KMT2A, KRTAP9-3, LGR4, LY6G6F, MACC1, MANSC1, MCM2, MCPH1, MDH1B, MEF2C, METTL14, MICAL2, MINDY2, MMRN2, MOB4, MPDZ, MRTFB, MTMR12, MUC4, MYCBP2, MYO5B, MYO7A, MYOF, MYOM2, NFASC, NISCH, NR5A2, NUP98, OBSL1, OR8H1, OSER1, PCDHB16, PER1, PIAS1, PIWIL4, PLCD4, PLEC, PLXNB1, POGZ, POLR2A, PPP1R15B, PPP1R18, PRPF39, PWWP2A, RELN, REST, RTF1, RTN4RL1, SBF1, SCRIB, SEL1L, SETD5, SLC1A2, SLC39A5, SLC6A3, SLC6A4, SMARCC1, SMARCC2, SMCHD1, SNTG1, SPAST, SPP2, SPRR2D, SRGAP1, ST3GAL6, STAT2, STXBP1, STXBP3, SUCLA2, SVIL, SYNE2, TBR1, TBX18, TBX4, TCF3, TDRD5, TLCD4, TOP1, TOPORS, TRAF7, TRAPPC14, TTF2, TUBA1A, UGT2B10, UPF1, USH2A, VAV3, XPO5, ZDHHC1, ZFC3H1, ZKSCAN5, ZNF107, ZNF155, ZNF292, ZNF311, ZNF451, ZNF638, ZNF813

Column: 41467_2019_9553_MOESM7_ESM.xlsx-Database_list-Unnamed_19
Caption: steady state and in response to DHPG treatment. b Pie charts of the top **5**  Supplementary Data 5
Genes (17): BLTP2, BRCA2, CHD8, DNAH5, FAT1, GSE1, KATNAL2, KMT5B, MEGF11, MYO7B, NTNG1, RFX8, SCN2A, SLCO1C1, TBR1, TRIO, TUBA1A

Column: 41467_2019_9553_MOESM7_ESM.xlsx-Database_list-Unnamed_20
Caption: steady state and in response to DHPG treatment. b Pie charts of the top **5**  Supplementary Data 5
Genes (172): AATF, ABCC9, ADD1, ADGRB2, AP1G1, APBA2, AXIN1, BAIAP2, BCL2, CABP1, CACNA1B, CACNA1F, CACNA1H, CADPS2, CALB2, CAMK2B, CAMKK2, CAV1, CEP250, CFTR, CHRNA4, CHRNA7, CHRNB1, CIT, CLIP2, COX6A1, CPLX3, CRELD2, CRKL, CSF2RA, CSK, CSNK1D, CTBP1, CTNND2, DGCR8, DHODH, DLG1, DLG4, DLGAP2, DLGAP3, DLGAP4, DMRT3, DNAJC5, DNM1, DOC2A, DYNLL1, E2F1, EEF1A2, ELN, EPB41L1, EXOC3, FBXL20, FHL2, FLNC, FOXP1, FOXP2, FTSJ1, GABARAP, GABRA5, GABRB3, GABRD, GABRG3, GAK, GATA1, GCC2, GDI1, GMEB2, GNB1, GNB1L, GNG13, GOSR2, GRK5, GTF2I, HBA1, HBA2, HCN2, HCN4, HDAC1, HEATR6, HGS, HNF1B, HSPB8, HTT, ID1, IKBKG, IL2RA, IL3RA, ITPR1, KAT2B, KCND2, KHDRBS1, KLF13, KRAS, KSR2, LCK, LDHB, LEP, LIMK1, LRPAP1, LRRC4, MAFG, MAPK1, MAPK11, MAPK12, MAPK3, MAPK8IP2, MAPT, MBP, MED15, MED21, MED31, MET, MIOX, MVP, NCK2, NCOA6, NDN, NECAB3, NETO1, NLGN2, NLGN3, NLGN4X, NOS1, NOTCH1, NOTCH3, NPLOC4, NSF, OPRL1, P2RX4, P2RX7, PAK2, PALM, PCSK1N, PDE6G, PDRG1, PHLPP2, PLA2G1B, PLCG2, PML, PPP1R3A, PRKCZ, PRKG1, PRKX, PTPRZ1, PXN, RAB5A, RAC3, RAN, RBBP4, RELCH, RFC5, RGS12, RGS19, RHOF, RHOT2, RNF126, RPLP0, SBF1, SDC3, SERPINB8, SERPIND1, SEZ6L2, SF3B3, SFPQ, SHANK2, SLC35A2, SLC5A7, SLC6A3, SLC6A9, SMARCA2, SNAP29, TRAPPC11

Column: 41467_2019_9553_MOESM7_ESM.xlsx-Database_list-Unnamed_21
Caption: steady state and in response to DHPG treatment. b Pie charts of the top **5**  Supplementary Data 5
Genes (40): ADCY5, ADNP, AP3B2, BRSK2, CHD7, CHD8, CNOT4, CTNNB1, CUL3, CUL5, DYRK1A, FOXP1, FOXP2, GRIN2A, GRIN2B, HDGFL2, HDLBP, LAMC3, MBD5, MDM2, NLGN1, NOTCH3, NR4A2, NTNG1, PDCD1, PSEN1, PTEN, RPS6KA3, RUVBL1, SCN1A, SESN2, SETBP1, SETD2, SGSM3, TBL1XR1, TBR1, TSPAN16, UBE3C, USP15, ZNF420

Column: 41467_2019_9553_MOESM7_ESM.xlsx-Database_list-Unnamed_23
Caption: steady state and in response to DHPG treatment. b Pie charts of the top **5**  Supplementary Data 5
Genes (38): ACTG1, ARID5B, BTN3A2, C5orf15, CBFA2T3, COQ5, CYFIP2, CYP7B1, DTL, DUSP10, E2F3, FAM43A, FANCG, FSTL4, GRAMD2B, HIF1A, KCNA1, KNTC1, LRRC28, MARCKS, MED15, MEF2A, MEOX1, MOB3B, NCOA3, RAD51B, RFC3, SEC11A, SIRAL1, SMG6, STARD13, SYT11, TNFSF13B, TP53INP2, TRERF1, VCP, ZNF592, ZNF608

Column: 41467_2019_9553_MOESM7_ESM.xlsx-Database_list-Unnamed_24
Caption: steady state and in response to DHPG treatment. b Pie charts of the top **5**  Supplementary Data 5
Genes (88): ADCY5, AGMO, AHI1, ALAS2, ARHGAP15, ASXL1, CADPS2, CELF6, CELSR1, CFAP184, CHD2, CHRNB3, CLMP, CNTN5, CNTNAP2, CREBBP, CTTNBP2, DCHS1, DCX, DDX17, DHCR7, DMD, DNM2, DOCK10, DSG1, EGFLAM, FAAH2, FBXO22, FLNB, FNDC7, FOXG1, FOXP1, FOXP2, GABRA4, GALNT13, GALNTL6, GJB6, GLCCI1, GNB5, GPR37, GRIK2, HEPACAM, HES1, HYAL1, IGFN1, IL1RAPL1, ISG20, KANK1, KDM5C, KEAP1, KLK1, LAMA5, LAMC1, LAMC3, LMTK2, LRRN4, MAP7D2, METTL13, MRPS22, MYH6, NCF2, NDOR1, NELL1, OGFR, P2RX4, PCDH15, PJA2, PLTP, PPIL2, PTCHD1, RBL1, RELN, RXFP2, SCN1A, SLC16A3, SLC45A4, SLC4A1, SMTN, STX10, SV2B, SYN2, TEDDM1, TJP2, VCF1, XRCC1, ZC3H3, ZFHX3, ZKSCAN2

Column: 41467_2019_9553_MOESM7_ESM.xlsx-Database_list-Unnamed_25
Caption: steady state and in response to DHPG treatment. b Pie charts of the top **5**  Supplementary Data 5
Genes (173): ABCB9, ABHD11, ADAMTS20, ADCY8, ADD2, ADGRB3, ADGRG4, AKAP9, AMZ2, ANK2, AQP4, ARHGEF12, ARSJ, ATP1A4, BEND2, BTNL9, C6orf118, C8orf74, CABIN1, CCDC102B, CCDC127, CD14, CDHR5, CHGA, CHST4, CLEC14A, CLMP, COG3, CSMD3, CTU2, CYFIP1, CYP4F2, DNAAF8, DNAH1, DNHD1, DOCK4, DRP2, DSG1, DYM, DYNC2H1, DYNLT5, EGFLAM, ENO3, EPHB3, EPS8L2, FAM171B, FASTKD2, FETUB, FLNB, GABRA4, GATB, GLIPR1, GOLM2, GPD2, GPR84, GRAMD1C, GRSF1, GSDMD, HK2, HOGA1, HTR1D, HVCN1, IFIT1, IFT172, IFT81, IGHMBP2, IHO1, IQSEC1, IRAK1BP1, ITGAV, IVL, JMY, KANK1, KCNQ3, KCNQ5, KCTD21, KDM4C, KLHL8, KRT84, LAP3, LCT, LRP10, LRRC8E, MAML3, MAP3K20, MAX, MCMDC2, MIIP, MMP8, MMRN2, MTO1, MYO1G, NAPSA, NAT10, NDST3, NF1, NLRP14, NRG1, NXPE2, OBP2B, P2RX4, PAX3, PAX7, PDS5A, PHLDB1, PJA2, PLAAT5, POLK, POU2F1, PREX1, PRICKLE1, PRICKLE2, PRRC2A, PTPRD, RABL2A, RASL12, RBM26, RBM47, RFT1, ROBO3, RPN1, RPS6KC1, RTL9, RUBCN, RUFY3, SCN1A, SCUBE2, SHOX2, SIPA1L3, SLC11A1, SLC71A2, SNTG2, SOSTDC1, SPATA19, SPTBN5, SRBD1, STIM1, STOX2, SULT6B1, SV2B, TCHH, TECTA, TEKTL1, TEX36, TFIP11, TIGD4, TJP2, TMEM106B, TMEM198, TMEM9B, TRAPPC11, TRIM29, TRIM4, TRPM8, TSC1, TSPAN32, TUBA8, UBE3B, UBR4, VANGL1, VWA2, WASF1, YWHAZ, ZBED8L, ZMIZ2, ZNF140, ZNF154, ZNF311, ZNF347, ZNF440, ZNF532, ZPR1, ZSCAN25

Column: 41467_2019_9553_MOESM7_ESM.xlsx-Database_list-Unnamed_26
Caption: steady state and in response to DHPG treatment. b Pie charts of the top **5**  Supplementary Data 5
Genes (10): ATP10A, AUTS2, CACNA1C, CACNA1H, DHCR7, DMPK, OXTR, RAI1, SHANK3, TSC2

Column: 41467_2019_9553_MOESM7_ESM.xlsx-Database_list-Unnamed_27
Caption: steady state and in response to DHPG treatment. b Pie charts of the top **5**  Supplementary Data 5
Genes (253): AMT, APLP2, BHLHE40, BMERB1, BRIP1, BSDC1, CBLL1, CCDC87, COL16A1, COLEC10, COP1, CUX2, DNAH10, DRD4, FAM76B, KMT5B, LRRC7, MECP2, MUC15, NARF, NLGN4X, PEX7, PHF8, PI4KA, PIK3CG, PIK3R2, PIK3R5, PIKFYVE, PINX1, PITX1, PLAUR, PLCB1, PLCD1, PLN, PLXNA4, POGZ, POMGNT1, PON1, POT1, PPFIA1, PPP1R1B, PPP1R3F, PRICKLE1, PRICKLE2, PRKCB, PRKD1, PRODH, PRSS38, PRUNE2, PSD3, PSMD10, PTCHD1, PTEN, PTGER3, PTGS2, PTPN11, PTPRB, PTPRC, PTPRT, PXDN, RAB11FIP5, RAB19, RAB39B, RAI1, RAPGEF4, RASD1, RASSF5, RB1CC1, RBFOX1, RBM8A, RBMS3, REEP3, RELN, RERE, RGS7, RHOXF1, RIMS1, RIMS3, RNPS1, ROBO1, ROBO2, RORA, RPL10, RPP25, RPS6KA2, RPS6KA3, RYR1, SAE1, SATB2, SBF1, SCFD2, SCN1A, SCN2A, SCN5A, SCN7A, SCN8A, SDC2, SDK1, SEMA5A, SERPINE1, SETBP1, SETD2, SETD5, SETDB1, SETDB2, SEZ6L2, SGSH, SGSM3, SH3KBP1, SHANK1, SHANK2, SHANK3, SLC16A3, SLC16A7, SLC1A1, SLC1A2, SLC22A15, SLC24A2, SLC25A12, SLC25A14, SLC25A24, SLC25A27, SLC25A46, SLC29A4, SLC30A5, SLC35A3, SLC38A10, SLC39A11, SLC4A10, SLC6A3, SLC6A4, SLC6A8, SLC9A6, SLC9A8, SLC9A9, SLCO1B3, SLIT3, SLITRK5, SMG6, SNAP25, SND1, SNRPN, SNTG2, SNX19, SOD1, SOX5, SPAST, SRD5A2, SRRM4, ST7, ST8SIA2, STK39, STX1A, STXBP1, STXBP5, SUCLG2, SYAP1, SYN1, SYN2, SYN3, SYNE1, SYNGAP1, SYT17, SYT3, TACC1, TAF1C, TAF1L, TBC1D5, TBC1D7, TBL1X, TBL1XR1, TBR1, TBX1, TCF20, TCF4, TCF7L2, TDO2, TGM3, TH, THAP8, THBS1, THRA, TJP3, TLK2, TM4SF20, TMEM231, TMLHE, TNIP2, TNN, TNRC6B, TOMM20, TOP1, TOP3B, TPH2, TPO, TRIM33, TRIO, TRIP12, TRPC6, TRPM1, TSC1, TSC2, TSN, TSPAN7, TTI2, TTN, TUBGCP5, TYR, UBA6, UBE2H, UBE3A, UBE3B, UBE3C, UBL7, UBR5, UBR7, UPB1, UPF2, UPF3B, USP9Y, UTRN, VASH1, VIL1, VIP, VPS13B, WAC, WDFY3, WDR93, WNK3, WNT1, WNT2, XIRP1, XPC, XPO1, YEATS2, YTHDC2, YWHAE, ZBTB16, ZBTB20, ZC3H3, ZMYND11, ZNF18, ZNF263, ZNF385B, ZNF407, ZNF517, ZNF681, ZNF713, ZNF774, ZNF8, ZNF804A, ZNF827, ZSWIM5

Column: 41467_2019_9553_MOESM7_ESM.xlsx-Database_list-Unnamed_28
Caption: steady state and in response to DHPG treatment. b Pie charts of the top **5**  Supplementary Data 5
Genes (470): ABCF1, ADAMTS9, ADAT1, ADSL, ALPI, ALPK3, ANK2, ANKRD13D, ATG2B, ATP11A, AZGP1, BOD1L1, BTAF1, BTBD10, C1orf226, CA10, CACNA1B, CACNB2, CANX, CAPG, CAPN12, CAPN15, CCNT1, CCT7, CDC42EP4, CFAP43, CFAP97, CIMAP1D, CNTN2, CPNE6, CSAD, CUL2, CYP17A1, DAAM2, DACH1, DCAF4L1, DCHS1, DIDO1, DKK3, DNAH10, DNHD1, DNM1L, DOCK10, DOCK4, DOLK, DPP10, DPP6, DPYD, DR1, DRAM1, DRD1, DRD2, DRD3, DSCAM, DSG2, DST, DUSP22, DXO, DYDC1, DYDC2, DYRK1A, EBF2, EEF1A2, EFR3A, EGR2, EHMT1, EIF4E, EIF4EBP2, EMILIN2, EML1, EN2, EP300, EP400, EPC2, EPHA6, EPHB2, EPHB6, EPS8, ERBB4, ERBIN, ERC2, ERG, ESR1, ESR2, ESRRB, ETFB, EXOC3, EXOC5, EXOC6, EXOC6B, EXT1, EXTL1, EYS, F13A1, FA2H, FABP3, FABP5, FABP7, FAM135B, FAN1, FAS, FAT1, FBXL6, FBXO15, FBXO33, FBXO40, FER, FEZF2, FGA, FGD1, FGFBP3, FHIT, FLT1, FMR1, FNDC1, FOCAD, FOLH1, FOXG1, FOXP1, FOXP2, FRK, FRMPD4, FYCO1, GABRA1, GABRA3, GABRA4, GABRB1, GABRB3, GABRQ, GAD1, GALNT13, GALNT14, GAN, GAP43, GAS2, GATM, GBF1, GDA, GDAP2, GIGYF1, GLO1, GLRA2, GNA14, GNAS, GNB1L, GPC6, GPD2, GPHN, GPR139, GPR37, GPX1, GRAMD1B, GRID1, GRID2, GRID2IP, GRIK1, GRIK2, GRIK3, GRIN1, GRIN2A, GRIN2B, GRIP1, GRM1, GRM4, GRM5, GRM8, GRPR, GSG1, GSK3B, GSN, GSTM1, GTF2I, GUCY1A2, H2AC8, HCFC1, HCN1, HDAC4, HDAC6, HEATR5B, HEPACAM, HERC2, HJURP, HLA-A, HLA-DRB1, HLA-E, HMGN1, HNRNPH2, HOMER1, HOXA1, HOXB1, HPS6, HRAS, HS3ST5, HSD11B1, HTR1B, HTR2A, HTR3A, HTR3C, HTR7, HUWE1, HYDIN, HYKK, ICA1, IGF2R, IL16, IL1R2, IL1RAPL1, IL1RAPL2, IL25, IMMP2L, ING1, INPP1, IPO9, IQSEC2, ITGA4, ITGB3, ITGB7, ITSN1, JARID2, JMJD1C, KANK1, KATNAL2, KCND2, KCNJ10, KCNJ12, KCNJ15, KCNJ2, KCNMA1, KCNQ2, KCNQ3, KCNT1, KCTD13, KDM5B, KDM5C, KDM6B, KHDRBS2, KIAA1217, KIAA1586, KIF11, KIF13B, KIF1B, KIF2A, KIF5C, KIT, KLC2, KLF12, KLHL30, KMO, KMT2A, KMT2B, KMT2C, KMT2D, KMT2E, KPTN, KRTAP13-3, LAMA1, LAMA3, LAMB1, LAMC3, LAX1, LEP, LIG1, LIN7B, LMX1B, LOXHD1, LPL, LRFN3, LRFN5, LRP2, LRP2BP, LRPPRC, LRRC1, LRRC7, LRRC8D, LRRK2, LZTS2, MACROD2, MAGED1, MAGEL2, MAL, MAOA, MAOB, MAP2, MAPK1, MAPK12, MAPK3, MAPK8IP2, MARK1, MBD1, MBD3, MBD4, MBD5, MBD6, MC4R, MCC, MCM6, MCPH1, MDGA2, MECP2, MED12, MED13L, MEF2C, MELTF, MET, METRNL, METTL16, MIB1, MIOS, MLXIPL, MPRIP, MRTFB, MSN, MSR1, MTF1, MTHFR, MTR, MTX2, MYBBP1A, MYH11, MYH4, MYH6, MYO15A, MYO16, MYO1A, MYO5A, MYO9B, MYOZ1, MYT1L, NAA15, NAXE, NBEA, NCKAP1, NCKAP5, NCKAP5L, NDUFA5, NEFL, NELL1, NEUROG3, NEXMIF, NF1, NFIA, NIPA1, NIPA2, NIPBL, NKX3-1, NLGN1, NLGN2, NLGN3, NLGN4X, NLGN4Y, NOS1, NOS1AP, NOS2, NOTCH3, NPAS2, NR3C2, NRCAM, NRG1, NRN1L, NRP2, NRXN1, NRXN2, NRXN3, NSD1, NSMCE3, NTNG1, NTRK1, NTRK3, NXPH1, OCRL, OGT, OPHN1, OPRM1, OR1C1, OR6C76, OS9, OSBPL7, OTX1, OXTR, P2RX4, PAFAH1B1, PAH, PALLD, PARD3, PARD3B, PATJ, PAX5, PCDH1, PCDH10, PCDH15, PCDH19, PCDH8, PCDH9, PCDHA1, PCDHA10, PCDHA11, PCDHA12, PCDHA13, PCDHA2, PCDHA3, PCDHA4, PCDHA5, PCDHA6, PCDHA7, PCDHA8, PCDHA9, PCDHAC1, PCDHAC2, PCDHGA10, PCDHGA11, PCLO, PCNX2, PDE1C, PDE4A, PDE4B, PDZD4, PECR, PER1, PER2, PEX7, PGC, PHF2, PITPNM3, PKN3, PLEKHB2, PLPBP, PM20D1, PP2D1, PRKN, PRRC2B, PRRC2C, PTDSS1, PTPN21, PTPRN, RAD21, RASGRP3, RBP7, RNH1, RPS9, RTN4, RTN4R, SFRP2, SLC10A6, SLC12A6, SLC16A13, SLC22A25, SLC25A46, SLC38A10, SMG6, SNAP25, SPHKAP, STAB2, STXBP1, STXBP5L, TDRD9, THRA, TLN1, TMEM247, TNFAIP3, TRAPPC10, UBR4, USF2, ZMYM1, ZNF208, ZNF213, ZNF266, ZNF318, ZNF804B, ZWILCH, ZZEF1

Column: 41467_2019_9553_MOESM7_ESM.xlsx-Database_list-Unnamed_29
Caption: steady state and in response to DHPG treatment. b Pie charts of the top **5**  Supplementary Data 5
Genes (174): ABAT, ABCA7, ACTN4, ACY1, ADA, ADAMTS18, ADARB1, ADCY5, ADK, ADNP, ADORA2A, ADORA3, ADRB2, ADSL, AFF2, AFF4, AGAP1, AGBL4, AGMO, AGTR2, AHI1, ALDH1A3, ALDH5A1, ALOX5AP, AMPD1, AMT, ANK2, ANK3, ANKRD11, ANKS1B, ANXA1, AP1S2, APBA2, APC, APH1A, APP, AR, ARHGAP11B, ARHGAP15, ARHGAP24, ARID1B, ARNT2, ARX, ASH1L, ASMT, ASS1, ASTN2, ASXL3, ATG7, ATP10A, ATP2B2, ATRNL1, ATRX, ATXN7, AUTS2, AVPR1A, BAIAP2, BBS4, BCAS1, BCKDK, BCL11A, BCL2, BDNF, BICDL1, BIN1, BIRC6, BRAF, BRCA2, BTAF1, C12orf57, C4B, CA6, CACNA1B, CACNA1C, CACNA1D, CACNA1F, CACNA1G, CACNA1H, CACNA1I, CACNA2D3, CACNB2, CADM1, CADM2, CADPS2, CAMK4, CAMSAP2, CAMTA1, CAPRIN1, CBS, CC2D1A, CD38, CD44, CD99L2, CDC42BPB, CDH10, CDH11, CDH22, CDH8, CDH9, CDKL5, CDKN1B, CECR2, CELF4, CELF6, CEP290, CEP41, CHD2, CHD7, CHD8, CHRM3, CHRNA7, CHRNB3, CHST5, CIB2, CLSTN3, CLTCL1, CMIP, CNR1, CNR2, CNTN3, CNTN4, CNTN5, CNTN6, CNTNAP2, CNTNAP3, CNTNAP4, CNTNAP5, CREBBP, CSMD1, CSNK1D, CTCF, CTNNA3, CTNNB1, CTTNBP2, CUL3, CX3CR1, CXCR3, CYFIP1, CYP11B1, DAB1, DAGLA, DAPK1, DAPP1, DCTN5, DCUN1D1, DCX, DDC, DDX11, DDX53, DEAF1, DEPDC5, DGKZ, DHCR7, DIAPH3, DIP2A, DIPK2A, DISC1, DLG1, DLG4, DLGAP1, DLGAP2, DLGAP3, DLX1, DLX2, DLX6, DMD, DMPK, DNAH10, DNAJC19, DNER, EMSY, GOLM2, TERB2, TSPOAP1

Column: 41467_2019_9553_MOESM7_ESM.xlsx-HITS-CLIP_overlap-Unnamed_3
Caption: steady state and in response to DHPG treatment. b Pie charts of the top **5**  Supplementary Data 5
Genes (50): ADCY1, ADGRB2, ADGRL1, AGAP2, ANK2, APC, ARHGAP32, ATP1A3, ATP2B2, BLTP2, BSN, CAMK2A, CELSR2, CEP170B, CHD3, CTNND2, CYFIP2, DNM1, EEF2, EPB41L1, FASN, GRIN2B, HIVEP2, HTT, HUWE1, ITPR1, KIF1A, KIF1B, KIF5A, LMTK1, LMTK2, LRP1, MAP1A, MAP1B, NAV3, NCDN, NISCH, NLGN2, NRXN2, PCLO, PDE2A, PREX1, PRRC2A, PRRC2B, PTPRS, SHANK1, SPTBN2, SYNGAP1, TTC3, WDFY3

Column: 41467_2019_9553_MOESM7_ESM.xlsx-Steady_state-Supplementary_Data_5_Summary_of_overlap_of_steady_state_candidates_with_ASD_published_gene_lists
Caption: steady state and in response to DHPG treatment. b Pie charts of the top **5**  Supplementary Data 5
Genes (32): ABAT, ADD1, AFF4, AK1, ALDH7A1, ANKS1B, APBA1, CACNA1E, CNKSR2, CNR1, CRKL, DCC, EIF4E, FABP7, FAM171B, FHL2, GAD1, GAP43, GRIN2B, GRM5, LRPPRC, MADD, MYL3, NCKAP1, NRXN3, PCDH8, PEG3, RAB5A, RBM3, SATB2, SCP2, SLC1A2

Column: 41467_2019_9553_MOESM7_ESM.xlsx-Steady_state_Partial-Supplementary_Data_5_Summary_of_partial_overlap_of_steady_state_candidates_with_ASD_published_gene_lists
Caption: steady state and in response to DHPG treatment. b Pie charts of the top **5**  Supplementary Data 5
Genes (56): ACTN1, ACTR2, ACTR3, ADD1, AFF4, AGAP3, AK3, ANXA7, APBA1, ATP1A2, BRSK1, CACNA1E, CAMK2A, CCT2, CCT4, CDH2, CHGB, CISD1, CNTNAP1, DCTN4, DNAJC8, FKBP3, GRIN2B, GRM2, GSTM5, GTF2B, HK1, HNRNPC, HNRNPUL2, MYL1, NCKAP1, NCOR2, NDUFA2, NDUFA6, NDUFA7, NRXN3, PCDH8, PLA2G7, PPP2CA, PRDX6, RAB21, RBM3, RBM39, RPL8, RPS3, RPS7, SH3GL2, SYT2, SYT7, TNIP1, TPPP3, TPT1, UBA1, USP9X, WASF3, YWHAG

Column: 41467_2019_9553_MOESM7_ESM.xlsx-dhpgwtOnly-Supplementary_Data_5_Overlap_of_DHPG_WT_candidate_list_with_ASD_database
Caption: steady state and in response to DHPG treatment. b Pie charts of the top **5**  Supplementary Data 5
Genes (35): ACTG1, ADGRB3, ALDOA, ANK2, ANK3, AP2B1, APLP2, BIN1, CADM1, CADM2, CALB2, CANX, CCT7, CELF4, DDX17, DHX9, DNM1, ETFB, GAS7, HOMER1, KIF5C, MAPK1, MRTFB, NRXN3, PALM, PCDH1, PRKCSH, PRRC2B, RTN4, SEPTIN5, SLC4A10, SYN1, SYN2, TOLLIP, WASF1

Column: 41467_2019_9553_MOESM7_ESM.xlsx-dhpgwtOnlyPartial-Supplementary_Data_5_Partial_overlap_of_DHPG_WT_candidate_list_with_ASD_database
Caption: steady state and in response to DHPG treatment. b Pie charts of the top **5**  Supplementary Data 5
Genes (58): ADD3, ADGRB3, ANK2, ANK3, ANXA7, CA2, CACNA2D1, CADM2, CADM3, CAMK2G, CCT5, CELF4, CISD1, CPLX1, DDX1, DDX17, DNM1, ENO1, GAS7, GDI2, GPD1, HNRNPH1, HNRNPH3, HNRNPR, IGSF8, KHDRBS3, KRT5, KRT9, LDHA, MAPK1, NAV1, NDUFA8, NRGN, NRXN3, OLFM1, PCDH1, PDCD5, PDIA4, PLAAT3, PPFIA2, RAPGEF2, RBFOX3, RBM39, RPL13, RPL4, RTN4, SEPTIN3, SH3GL2, SLC2A3, SLC4A10, SOD2, SPTBN1, SRRM2, SYN1, SYN2, TPPP3, TRIM9, ZC2HC1A

Column: 41467_2019_9553_MOESM7_ESM.xlsx-dhpgkoOnly-Supplementary_Data_5_Overlap_of_DHPG_KO_candidate_list_with_ASD_database
Caption: steady state and in response to DHPG treatment. b Pie charts of the top **5**  Supplementary Data 5
Genes (38): ABI2, ADD1, CDC42EP4, CDKN1B, CPNE6, CSTF2T, CTNNB1, DLG2, DLGAP3, DNAJC6, DPP6, FABP3, FABP5, GLO1, GRIN2A, GRM5, GSTM1, HDLBP, HNRNPF, IQSEC1, ITSN1, KIF2A, LAP3, LRPAP1, MYH9, NEFL, NRCAM, NSF, PFKM, PRKCB, PTPRD, PTPRZ1, RNPS1, SF1, SLC8A2, SV2B, SYNGAP1, TCF4

Column: 41467_2019_9553_MOESM7_ESM.xlsx-dhpgKOOnlyPartial-Supplementary_Data_5_Partial_overlap_of_DHPG_KO_candidate_list_with_ASD_database
Caption: steady state and in response to DHPG treatment. b Pie charts of the top **5**  Supplementary Data 5
Genes (55): ABI1, ACTR3, ADD1, ANXA6, ARSB, ATP1B2, ATXN2, CCT4, CHGB, DCTN2, DCTN4, DLG2, DLG3, DLGAP3, DNAJC6, DNAJC7, DPP6, EIF4H, ERC1, FKBP3, GNG3, GRIN2A, HNRNPL, HNRNPM, IQSEC1, ITSN1, KCTD12, MYH9, MYL6, NTRK2, PAK3, PARK7, PDIA6, PIN1, PRDX1, PRDX3, PRDX6, PRKCB, PSMD4, PTPRD, RANBP1, RHOA, RPS7, RTN1, SEPTIN4, SEPTIN7, SF1, SLC8A2, SNRPA, SNX1, SV2A, TCF4, TJP1, YWHAQ, ZNF428

Column: 41467_2019_9553_MOESM7_ESM.xlsx-dhpgConserved-Supplementary_Data_5_Overlap_of_DHPG_WT_KO_conserved_candidate_list_with_ASD_database
Caption: steady state and in response to DHPG treatment. b Pie charts of the top **5**  Supplementary Data 5
Genes (10): BDNF, CTBP1, EEF1A2, ERC2, GAP43, HAP1, LDHB, PLPBP, SDHA, SUCLA2

Column: 41467_2019_9553_MOESM7_ESM.xlsx-dhpgConservedPartial-Supplementary_Data_5_Partial_overlap_of_DHPG_WT_KO_conserved_candidate_list_with_ASD_database
Caption: steady state and in response to DHPG treatment. b Pie charts of the top **5**  Supplementary Data 5
Genes (24): ATP1A3, ATP2B1, CAMKV, EEF1A2, ENO2, GNB2, HK1, KLC1, NDUFA6, PDIA3, PIP4K2B, PPP1R10, RPL17, RPL8, SLC25A22, SLC4A4, SNRPB, TAOK1, TRA2A, UBE2N, UBQLN1, WDR13, WDR7, YWHAB
